Paper: PMC2640416
Gene lists read by software from the paper's tables and supplementary files (Rummagene). Names were converted to human gene symbols, whatever the organism studied; row order is not kept.

Column: 1471-2164-10-56-S1.xls-Table_S1-Unnamed_1
Caption: termination codons and the type of mutational event is detailed in the Additional file **1**  Additional file 1Genes affected by PTCs. The file contains Table S1 which includes the complete PTC gene dataset and Table S2 with the 46 genes found in all three GO categories that were overrepresented in the PTC dataset  Click here for file
Genes (827): A1CF, ABCA2, ABCG1, ABHD17A, ABI3BP, ABRAXAS2, ABT1, ABTB3, ACD, ACOT6, ACTL6A, ACTR2, ACTR6, ACVR2A, ADAMTS1, ADAMTSL1, ADAMTSL5, ADARB1, ADGRB3, ADTRP, AIF1L, AIMP1, AK1, AKAP12, AKNAD1, ALG6, AMZ2, ANKHD1, ANKK1, ANKRD54, ANO1, ANP32A, AOX1, AP1S3, APLF, APOA5, ARG1, ARHGAP32, ARHGAP35, ARHGAP5, ARHGEF10L, ARHGEF9, ARL2, ARMC12, ARMCX5, ARNT, ART4, ASAH2B, ASPHD2, ATAD3A, ATAD3C, ATF3, ATG12, ATP10B, ATP11B, ATP11C, ATP2B1, ATP5PF, ATRNL1, ATRX, B3GNT7, BAALC, BANP, BARHL2, BAX, BAZ2B, BCAP29, BCL7A, BICC1, BIRC6, BMP6, BMPR1B, BNIP1, BRDT, BROX, BRPF1, BSG, C11orf42, C17orf107, C18orf21, C1orf105, C20orf203, C20orf204, C9orf43, CA6, CACHD1, CACTIN, CALML6, CAPN10, CAPN14, CAPN6, CARMIL1, CARMIL3, CASKIN1, CASP10, CASP5, CBX2, CCDC150, CCDC175, CCDC190, CCDC191, CCDC196, CCDC57, CCDC78, CCDC92, CCN5, CCNC, CCP110, CCT7, CD244, CD300C, CD34, CD81, CD83, CD99, CDC34, CDH24, CDHR1, CDK5RAP1, CDKL1, CDKL4, CDKN1B, CDV3, CEACAM1, CELA3A, CENPN, CENPS, CEP104, CEP250, CEP290, CEP295NL, CERKL, CES5A, CFAP251, CFAP36, CFAP65, CHD5, CHMP2B, CHMP4B, CHPF, CHRDL2, CIAPIN1, CIMIP2B, CLCN6, CLCNKB, CLDN9, CLEC12A, CLEC6A, CLIC2, CMTM5, CMTR2, CNDP2, CNGA3, CNOT11, CNOT2, CNTROB, COL17A1, COL20A1, COL5A1, COL6A1, COQ8A, CORO2B, CP, CR1, CRELD1, CRHR2, CRNKL1, CRYAA, CSGALNACT1, CSNK2B, CST9L, CSTL1, CTBP1, CTSF, CXCR5, CYGB, CYP26C1, CYP2W1, CYP3A43, CYP4F11, CYSLTR2, DAAM2, DAZL, DCHS2, DCLRE1C, DDI1, DDRGK1, DDX31, DDX43, DGAT2L6, DGKZ, DHRS12, DHRS2, DHX32, DIDO1, DIP2C, DLK1, DMKN, DMPK, DMRTA2, DMTN, DNAH10, DNAI4, DNAJA4, DOCK8, DPM2, DPYSL5, DRC10, DSG3, DSG4, DST, DUOXA2, DYNC1LI2, DZIP1, E2F1, EBF1, ECPAS, EED, EEFSEC, EEIG1, EFHB, EFNA3, EFR3B, EIF2AK2, ELP4, EML3, EPCIP, EPDR1, EPHA10, EPHB3, EPHX1, EPS15, ERCC6L, ERGIC1, ESRP2, ETS1, EXOC6, EXOG, FAAH2, FAM120AOS, FAM13C, FAM178B, FAM184A, FAM217A, FAM219A, FANCE, FAT4, FBN3, FBXW12, FBXW9, FCAR, FCGR3A, FGD1, FGF19, FGFR3, FHIP2B, FLACC1, FOXD2, FOXD4L1, FOXF2, FOXN4, FPR2, FRMD3, FRMD4A, FXR2, GAGE12G, GALC, GAREM2, GARRE1, GBP7, GCNT7, GDF7, GIMAP8, GLB1, GLIS1, GLIS2, GLT8D1, GMFB, GNRH2, GOLGA6B, GOLGA8A, GOLGA8B, GOT1L1, GPER1, GPR62, GPRC6A, GRHL2, GRIK2, GRIP2, GSTZ1, GTF3C6, GTSF1L, HABP4, HACD1, HBG1, HCFC1R1, HECTD4, HERC6, HHLA1, HLTF, HMGB4, HNF1A, HNRNPA1L2, HPF1, HPS4, HSH2D, HSPA2, HSPB2, HSPB7, HTR1E, HTR3E, HYAL4, ICA1, ICOSLG, IER2, IFIT1B, IFT80, IGFL2, IGSF5, IGSF9, IL13, ING1, INTS7, IPPK, IQCH, ITCH, ITGB1, ITIH5, ITPK1, JAK3, JHY, JRKL, KAT6B, KBTBD8, KCNIP2, KHDC1, KIAA1755, KIF14, KIF19, KIF1C, KIR2DL1, KIR2DL4, KLC2, KLF12, KLHL29, KLHL6, KPNA3, KRR1, KRTAP10-2, KRTAP15-1, KRTAP21-2, KRTAP22-2, KTN1, LACTB, LAMB3, LANCL2, LAPTM4B, LCE4A, LFNG, LGALS7B, LGR6, LIMK2, LIN7A, LIPA, LOC124900467, LONRF3, LPA, LPIN3, LPO, LRATD1, LRRC14, LRRC32, LRRC47, LRTM1, LTBP4, MAGEB1, MAGEB5, MAGEC3, MAML3, MAN1B1, MAN2B1, MAP1LC3B, MAP3K21, MAP4, MAPK4, MAS1L, MBNL3, MBTPS2, MCEMP1, MCM8, MCRIP2, MCUR1, MDP1, MED13, MEGF11, METTL17, MFAP1, MFN2, MIA2, MIB1, MLF1, MLST8, MMP21, MOB3C, MPHOSPH8, MPP4, MRAP, MRAS, MRGBP, MRM3, MRPL43, MRPL55, MRTFA, MS4A10, MS4A14, MS4A6E, MSLN, MT1E, MTNAP1, MTPAP, MUC1, MUSK, MX2, MYO5B, MYOM3, MYOT, NAGK, NBEAL2, NCBP1, NCBP2L, NCOA3, NCR3LG1, NDFIP1, NDUFAF5, NECTIN3, NECTIN4, NEK10, NEK3, NES, NEU2, NIPAL3, NIPSNAP3A, NLGN1, NLRP10, NLRX1, NMT2, NOAZFP, NOBOX, NOL4L, NOM1, NOP16, NOS1AP, NPHP4, NQO1, NRCAM, NRIP2, NRROS, NT5DC2, NUB1, NUP214, NXPE2, NYAP1, OAS1, OCM, ODAD2, ODAD3, OPRM1, OR10A2, OR10A3, OR10C1, OR10G6, OR10S1, OR11G2, OR11L1, OR13C4, OR13C9, OR14L1, OR1F1, OR1I1, OR1J1, OR1K1, OR1L3, OR2AJ1, OR2M2, OR2T3, OR4C5, OR4K14, OR4K5, OR4X1, OR51B5, OR51G2, OR52B6, OR52K1, OR52N5, OR5K4, OR6B3, OR7C2, OR7G1, OR7G3, OR8B12, OR9A2, OSCP1, OXA1L, P2RX2, PABIR2, PABPC1L, PAGE3, PAIP2, PAPLN, PARD6B, PARP1, PARVB, PCBP4, PCDHA2, PCDHA9, PCDHB12, PCGF3, PCNX2, PCNX4, PCYT2, PDE9A, PDK3, PDPK1, PDS5B, PEBP4, PFKL, PGAP2, PGF, PGRMC2, PHF1, PHKG1, PHLDB2, PIGP, PIGX, PIK3CB, PITRM1, PKD1L2, PKD2L2, PLA2G2C, PLA2G4C, PLAU, PLEKHB2, PLEKHG1, PLXNA2, PMS2, PNPLA2, PPCDC, PPFIA1, PPP6R1, PRAMEF2, PRDM1, PRDM13, PRDM2, PREX2, PRH2, PRKCE, PRKG1, PRMT2, PRRC2C, PRUNE2, PRY2, PSMA7, PSME4, PTGFR, PTH1R, PTN, PTPA, PTPRD, PURB, PXN, PYROXD2, QSOX1, RAB41, RABL2A, RAC2, RAE1, RAPH1, RASGEF1C, RASSF4, RBM38, RBMS3, RCAN1, REC8, RECQL4, REG3G, RESP18, REV3L, RGS10, RHBG, RHD, RIMBP3C, RIMS1, RIN1, RIPPLY3, RMDN2, RNF145, RNF150, RNF212, RNF217, RNF32, RNF44, RNH1, ROR2, RPA2, RRP12, RTL3, RTP4, SAA1, SACK1E, SARDH, SDR39U1, SELENOI, SEMG2, SEPSECS, SERAC1, SERPINF2, SESTD1, SETBP1, SFMBT2, SGCE, SGIP1, SGK2, SGO2, SH2D3C, SH3PXD2B, SH3RF2, SIGIRR, SIGLECL1, SIPA1, SIRPD, SLAIN1, SLAMF1, SLAMF9, SLC11A1, SLC22A25, SLC22A5, SLC24A1, SLC25A17, SLC26A5, SLC28A1, SLC2A10, SLC30A9, SLC31A1, SLC35B1, SLC35F3, SLC39A4, SLC43A2, SLC6A12, SLC6A9, SLC7A2, SLC7A3, SLCO6A1, SLF2, SLIRP, SLMAP, SMIM29, SNRNP25, SNX30, SOX6, SP110, SPACA9, SPATA1, SPATA31D1, SPATA31E1, SPECC1L, SPIN3, SPMAP2, SPRY3, SPTB, SQLE, SRCAP, SREBF2, SRPK1, SRRM3, SSMEM1, SSX3, STING1, STK33, STMN4, STPG3, SUCNR1, SUCO, SULT2B1, SUMO3, SUN2, SURF1, SUSD4, SV2B, SYAP1, SYNE4, SYT2, TAAR2, TAAR8, TAB3, TACR3, TAF1L, TAS2R42, TBL3, TBXA2R, TCF25, TEDC1, TENT4A, TEP1, TFRC, THAP4, THOC7, THSD1, THUMPD3, TIPIN, TJP2, TLE4, TLR5, TM9SF1, TMEM184A, TMEM184B, TMEM202, TMEM207, TMEM231, TMEM234, TMEM44, TMEM52B, TMEM91, TMEM92, TMOD4, TMTC2, TNFAIP6, TNRC18, TOGARAM2, TPD52L3, TPH2, TPK1, TPM3, TRAF2, TRAIP, TRAK1, TRAK2, TREML4, TRIB3, TRIM59, TSPAN14, TTBK1, TTC16, TTLL13, TTN, TXNDC16, UBQLN1, UBQLNL, UCN2, UGT1A6, ULBP3, UMODL1, UNK, UNKL, UQCR10, USF1, USP29, USP50, USP6, USP9Y, UTS2, VAV2, VCY, VCY1B, VHLL, VIM, VN1R1, VN1R2, VPS41, VWA2, VWA3B, VWF, WAPL, WASHC3, WDR91, WFDC10B, WFDC5, WHR1, WIPI2, WNK3, WWTR1, XIAP, XIRP2, XKR3, XKR8, XPC, XPO1, YY1AP1, ZBTB3, ZBTB41, ZBTB45, ZC3H14, ZDHHC12, ZDHHC14, ZDHHC21, ZFAND4, ZFYVE19, ZFYVE27, ZIC1, ZMYM5, ZMYND15, ZNF169, ZNF182, ZNF233, ZNF30, ZNF365, ZNF454, ZNF491, ZNF506, ZNF544, ZNF554, ZNF559, ZNF638, ZNF644, ZNF669, ZNF671, ZNF701, ZNF705G, ZNF746, ZNF777, ZNF778, ZNF837, ZNF843, ZNF85, ZNF98, ZNFX1, ZNRF1, ZSWIM2

Column: 1471-2164-10-56-S1.xls-Table_S2-Supplementary_table_S2_PTC_genes_that_were_overrepresented_in_all_significat_GO_classes
Genes (33): OR10A2, OR10A3, OR10C1, OR10G6, OR10S1, OR11G2, OR11L1, OR13C4, OR13C9, OR14L1, OR1F1, OR1I1, OR1J1, OR1K1, OR1L3, OR2AJ1, OR2M2, OR2T3, OR4C5, OR4K14, OR4K5, OR4X1, OR51B5, OR51G2, OR52B6, OR52K1, OR52N5, OR6B3, OR7C2, OR7G1, OR7G3, OR8B12, OR9A2

Column: 1471-2164-10-56-S1.xls-Table_S2-Unnamed_2
Genes (37): OR10A2, OR10A3, OR10C1, OR10G6, OR10S1, OR11G2, OR11L1, OR13C4, OR13C9, OR14L1, OR1F1, OR1I1, OR1J1, OR1K1, OR1L3, OR2AJ1, OR2M2, OR2T3, OR4C5, OR4D2, OR4K14, OR4K5, OR4X1, OR51B5, OR51G2, OR52B6, OR52E5, OR52K1, OR52N5, OR5K2, OR6B3, OR7C2, OR7G1, OR7G3, OR8B12, OR8B4, OR9A2
